Paper: PMC4636770
Gene lists read by software from the paper's tables and supplementary files (Rummagene). Names were converted to human gene symbols, whatever the organism studied; row order is not kept.

Column: 12974_2015_Article_425.nxml--Level_of_injury
Caption: study was a randomized, parallel-group clinical trial. Participant recruitment occurred between September and November 20**1**  Participant characteristicsC5T10L3T3C7C2T6C3C4L4T4T1
Genes (8): CD4, C5, C2, SLC25A5, C4A, C7, C3, CD1A
